Source: Rummagene, which extracts columns of genes from supplementary tables. Genes are given as human symbols even where the study used another organism, and not in the table's order.

Genes (25): CMPK2, DDX60L, DHX58, EHD4, EIF2AK2, ERICH3, FBXO6, HAVCR2, HELZ2, HERC6, HES4, IFIT1, IFIT2, IFIT3, IFIT5, JUP, LGALS9C, MX2, OAS3, OPHN1, PTX3, RGL1, RSAD2, SPATS2L, ZCCHC2
Column: 41590_2025_2341_MOESM4_ESM.xlsx-DEG_PBMC_DESeq2-gene

Genes (27): ARHGEF3, CMPK2, DHX58, EHD4, FBXO6, IFIT1, IFIT3, IFIT5, IKZF3, IVNS1ABP, MED1, PARP11, PHF11, POFUT3, PPM1K, RPL10A, RPL5, RTP4, SAMD9, SAMD9L, SP100, SP110, STAT2, USP18, UTS2, ZCCHC2, ZNFX1
Column: 41590_2025_2341_MOESM4_ESM.xlsx-DEG_NK_DESeq2-gene

Genes (117): ADAR, AOAH, ATAD2, ATP5F1E, CBX5, CD3E, CD74, CENPF, CMPK2, COTL1, CX3CR1, DDX3Y, DDX60, DHFR, DIP2A, DTHD1, DTX3L, DUT, EEF1B2, EIF2AK2, ENO1, ERAP2, EZH2, GAPDH, GDI2, H1-3, H1-4, H2AZ1, H4C3, HELZ2, HERC5, HERC6, HLA-B, HLA-DRA, HLA-E, HLA-F, HMGB2, HSH2D, HSP90AA1, HSP90AB1, HSPD1, HSPH1, IFI44, IFI44L, IFI6, IFIH1, IFIT1, IFIT2, IFIT3, IFIT5, IL7R, IRF7, ISG15, ISG20, ITGAX, IVNS1ABP, KIR2DL2, KLRC1, LAG3, LDHA, LDHB, LGALS1, LMNB1, LY6E, MCM4, MCM7, MKI67, MLEC, MX1, MX2, MYOM2, NCOR2, NSD2, OAS1, OAS2, OAS3, OASL, PARP14, PARP9, PCNA, PDZD4, PFN1, PKM, PLSCR1, PPM1K, PRF1, PRKDC, PRMT2, RSAD2, S100A4, S100A8, S100A9, S1PR5, SAMD9, SAMD9L, SLFN5, SMC4, SORL1, SP100, SP110, SPCS3, SPTBN1, STAT1, STMN1, TACC3, TMPO, TRIM22, TUBB, TXN, UTRN, VCAN, VIM, XAF1, YBX1, ZBP1, ZCCHC2, ZNFX1
Column: 41590_2025_2341_MOESM4_ESM.xlsx-DEG_NK-Gene

Genes (135): ACTB, ACTG1, ADAM28, AIF1, ANXA1, AOAH, AP1S2, ARL4C, ATP2B4, BACH2, BANK1, BIN2, BIRC3, BLK, BTLA, BTN2A2, CCL5, CCR7, CD19, CD22, CD247, CD69, CD72, CD74, CD79A, CD79B, CDCA7L, CIITA, CLIC4, CRIP1, CST3, CXCR4, DDX3Y, DNAJC10, EAF2, EFHD2, EPB41L2, FCER1G, FCGR2B, FCGR3A, FCGRT, FCHSD2, FCMR, FCN1, FCRL1, FCRL5, FCRLA, FGL2, FYB1, GAPT, GGA2, GLIPR2, GNLY, GRK3, HLA-DMB, HLA-DOA, HLA-DOB, HLA-DQB1, HLA-DRB1, HVCN1, ID2, IFIT3, IL4R, ISG15, ITGB2, ITPR1, JAML, JUN, KDM5D, LCP1, LST1, LTB, MACROD2, MGAT5, MNDA, MS4A1, MYO1F, NBPF10, NCF2, NIBAN1, NIBAN3, ORAI2, P2RX5, PABPC1, PAX5, PCDH9, PLAAT4, PLEKHA2, PLEKHF2, PRF1, PSAP, PTPRCAP, QRSL1, RAB30, RAB31, RALGPS2, RB1, RBM23, RBM6, RNF130, RNF213, RUBCNL, SAMHD1, SEC62, SEL1L3, SLC38A1, SLC9A7, SNX22, SPIB, SPN, SRGN, STAP1, STK17A, STRBP, STX7, SWAP70, TAPT1, TCF4, TCL1A, TKT, TLR10, TNFRSF1B, TPD52, TRAF5, TSPAN13, TSPAN3, TTN, TYROBP, USP9Y, VSIR, WASHC4, WDFY4, ZHX2, ZNF107, ZNF318
Column: 41590_2025_2341_MOESM4_ESM.xlsx-DEG_B-Gene

Genes (137): AHR, ANPEP, AP1S2, APOBEC3A, AQP9, ATF3, ATF4, BHLHE40, BTG2, CD4, CD74, CD82, CD83, CDKN1A, CLU, CMPK2, CPVL, CR1, CRISPLD2, CSRNP1, CST3, CTSD, CUL1, CXCL8, CYP1B1, DUSP2, DYSF, EEF2, EGR2, EIF1, EIF2AK2, EIF3C, EMP1, EPB41L3, ERAP2, F5, FCGR3A, FCGR3B, FCGRT, FFAR2, FOS, FOSB, G0S2, GADD45B, GCA, H1-0, H3-3B, HCAR2, HELZ2, HERC5, HLA-DMA, HLA-DMB, HLA-DPA1, HLA-DPB1, HLA-DQA1, HLA-DQB1, HLA-DRA, HLA-DRB1, HLA-DRB5, HP, IER5, IFI44L, IFIT1, IFIT2, IFIT3, IFITM1, IL13RA1, IL1B, IRF1, IRF7, ISG15, ISG20, JMJD1C, JUNB, JUND, KLF4, KLF6, LAP3, LGALS1, LGALS2, LITAF, LTA4H, MAPK14, MARCKS, MCEMP1, MEGF9, MX1, MX2, NFE2, NFIL3, NR4A2, NT5C3A, OAS2, OAS3, OASL, OTOF, OTUD1, PARP14, PEA15, PGD, PKM, PLAC8, PLBD1, PNRC1, PPP1R15A, PTMA, RASGEF1B, RBM3, RGS2, RNASE2, RSAD2, S100A12, S100A4, S100A8, S100A9, SAT1, SCO2, SERPING1, SGK1, SLC71A2, STAT1, SYNE1, TAGAP, TGFBI, THBS1, TMEM123, TMEM176A, TMEM176B, TMPO, TREM1, TRIB1, TUBA1A, TYMP, UBE2L6, VCAN, WARS1, ZFP36
Column: 41590_2025_2341_MOESM4_ESM.xlsx-DEG_CD14Mono-Gene

Genes (55): AIF1, C1QA, C1QB, C1QC, C3AR1, CD14, CD63, CDKN1C, CFD, CFP, CLEC12A, CLU, COTL1, CRIP1, CST3, CXCR4, EEF1A1, EEF2, EIF1, ERAP2, FCGR3A, FGL2, FPR1, HLA-A, HLA-C, HLA-DPA1, HLA-DPB1, HLA-DQA1, HLA-DQA2, HLA-DRA, ICAM3, IFI27, IFI6, IL7R, INSIG1, LILRA3, LITAF, LSP1, LST1, LYN, LYST, NACA, NAP1L1, PABPC1, PTP4A2, PTPRCAP, RBM3, S100A8, S100A9, SPN, TNFAIP3, TNFRSF1B, TPT1, TUBA1A, TYROBP
Column: 41590_2025_2341_MOESM4_ESM.xlsx-DEG_CD16Mono-Gene

Genes (85): ADAR, AHNAK, BCL2, BIRC3, CD52, CMTR1, DDX3Y, DDX60, DDX60L, DTX3L, EEF1A1, EEF1B2, EFHD2, EIF2AK2, EPSTI1, ERAP2, GBP1, GOLGA8B, GPRIN3, GRN, HELZ2, HERC5, HERC6, HLA-DPA1, HLA-DPB1, HLA-DRA, HLA-DRB1, HSH2D, IFI16, IFI44, IFI44L, IFI6, IFIH1, IFIT1, IFIT3, IFIT5, IFITM3, IL32, IRF7, ISG15, KDM5D, LDHB, LY6E, MAL, MLKL, MX1, MX2, OAS1, OAS2, OAS3, PARP12, PARP14, PARP9, PLEK, PLSCR1, PNPT1, PRF1, RAB11FIP1, RBL2, RGS2, RNASET2, RSAD2, S100A9, SAMD9, SAMD9L, SAT1, SHFL, SIRAL2, SMCHD1, SP100, STAT1, STAT2, TNFSF10, TOMM7, TRANK1, TRAT1, TRIM22, TYMP, TYROBP, UBE2L6, USP9Y, XAF1, XBP1, ZCCHC2, ZNFX1
Column: 41590_2025_2341_MOESM4_ESM.xlsx-DEG_CD4T-Gene; 41590_2025_2341_MOESM4_ESM.xlsx-DEG_CD8T-Gene

Genes (130): ADAM19, ADAR, AIF1, ALAS2, ANXA6, APOBEC3G, B4GALT1, BNIP3L, CALR, CAPN2, CAPRIN1, CCND2, CCR2, CD38, CD44, CD79A, CTSD, CTSS, CX3CR1, CXCL8, CXCR4, CYBB, CYP1B1, DCAF12, DDX3Y, DEFA1B, DEFA3, DUSP1, DUSP5, DUSP6, EGR1, EIF2AK2, EIF4G2, ELL2, ERAP2, FCGR3A, FCGR3B, FGFR1, FOS, FYB1, GBP5, GLUL, GOLGA8B, GZMB, H1-2, H1-3, H1-4, H1-5, H4C3, HDLBP, HERC5, HSH2D, HSPA5, HYOU1, IFI27, IFI44, IFI44L, IFI6, IFIH1, IFIT1, IFIT3, IFITM1, IFITM3, IL7R, IRF1, IRF4, IRF7, IRS2, ISG15, ISG20, ITGA4, ITGB7, ITM2C, LAP3, LRRK2, LTA4H, MAPRE1, MCM4, MEGF9, MKI67, MKRN1, MX1, MX2, NCOA3, NOP53, NUCLEOLIN, OAS1, OAS2, OAS3, PARP1, PDIA4, PDIA6, PFDN5, PIK3IP1, PLCG2, PLEK, PRF1, RRM2, RSAD2, S100A12, S100A9, SAMD9, SAMD9L, SATB1, SEL1L3, SLAMF7, SLC25A37, SLC25A39, SND1, SPTBN1, STAT1, TAP1, TCF7, THBS1, TOMM7, TPT1, TRAM2, TRANK1, TRIB1, TSC22D3, TSPO, TXNDC11, TXNIP, UBC, VCAN, XAF1, XBP1, XPO1, YBX3, ZFP36L2
Column: 41590_2025_2341_MOESM4_ESM.xlsx-DEG_PB-Gene

Genes (85): AHSA1, APOBEC3C, ASCC3, ASXL2, ATP5F1E, BCL11B, BCL9L, C1QBP, CCL5, CCT2, CCT7, CD52, CD8A, CDC25A, CDC42EP3, CHORDC1, DCAF7, DDX3Y, DNAJA1, DSTN, EIF1AY, EIF5, FMR1, GBP5, GNLY, GTF3A, GZMA, GZMH, H4C3, HERC6, HSP90AA1, HSP90AB1, HSP90B1, HSPA4, HSPA5, HSPA8, HSPH1, IFI44, IFI44L, IFI6, IFIT1, IFIT3, IL7R, ITGA4, ITSN2, JADE1, KDM5D, KPNA6, KRAS, MANF, MBNL1, MLEC, MRPS6, MX1, NAP1L4, NDUFA1, NDUFA6, NDUFB7, NIN, NKG7, NUDC, OAS1, OAS2, OAS3, ODF2, PAPOLA, PRKAR2A, PSMA3, PTGES3, RSAD2, RTF2, S100A4, SENP6, SET, SETD3, SSBP3, STIP1, THEMIS, TMA7, TOPBP1, UBA6, UQCRC1, WAPL, WDHD1, YBX1
Column: 41590_2025_2341_MOESM4_ESM.xlsx-DEG_ProlifLymph-Gene

Genes (19): BCL6, CD14, CD19, CD27, CD38, CD4, CD48, CD69, CX3CR1, ICOS, KLRK1, LAMP1, MICA, MICB, NCAM1, NCR3, NCR3LG1, ULBP1, ULBP3
Column: 41590_2025_2341_MOESM5_ESM.xlsx-Flow-Antigen

Genes (40): B3GAT1, CCR2, CD14, CD19, CD2, CD226, CD33, CD38, CD4, CD48, CD58, CD69, CD7, CD8A, CD96, CLEC2D, CXCR6, FAS, FUT4, HLA-E, ICAM1, KIR2DL3, KIR2DS4, KIR3DL1, KLRB1, KLRC1, KLRC2, KLRD1, KLRK1, LILRB1, MICA, MICB, NCAM1, NCR3, NCR3LG1, PVR, SELL, SLAMF6, TIGIT, TNFRSF10B
Column: 41590_2025_2341_MOESM5_ESM.xlsx-cyTOF-Marker

Genes (21): ADAM15, ADAM17, CD48, CD58, COL19A1, F13A1, ICAM1, LGALS1, NCAM1, PRNP, SECTM1, SELP, SELPLG, SEMA4A, SERPINF1, SLAMF7, SPON2, TGFBI, THBS1, TIMP2, VCAN
Column: 41590_2025_2341_MOESM10_ESM.xlsx-6B_and_C-ligand

Genes (17): CD2, CD244, CD44, CD7, CD8A, ITGA5, ITGA6, ITGAL, ITGB1, KLRC1, LILRB1, NCAM1, PLXDC1, PLXND1, SELL, SELPLG, SLAMF7
Column: 41590_2025_2341_MOESM10_ESM.xlsx-6B_and_C-receptor

Genes (6): CD48, MICA, MICB, NCR3LG1, ULBP1, ULBP3
Column: 41590_2025_2341_MOESM12_ESM.xlsx-8A-Protein

Paper: PMC12643942
